Paper: PMC8771561 (part 7 of 7)
Source: Rummagene, which extracts columns of genes from supplementary tables. Genes are given as human symbols even where the study used another organism, and not in the table's order.

Column: thnov12p1074s6.xlsx-Supplementary_table_5_1-Supplementary_table_5_1_Top_1000_pseudotime-depent_genes_classified_into_3_gene_cluster_shown_in_Fig_3D_E
Caption: Supplementary table 5  Click here for additional data file
Genes (678): AKAP1 CNNM2 ECRG4 RPS6 REM1 SCN3A BRCA1 PRSS23 STEAP1 BHLHE22 ARGLU1 MAGED1 FDFT1 RPL5 CCL2 ZNF518A GNB1 CD248 OR2I1 LIMD2 HSPA5 VEGFA PLK2 EGFLAM TIMP3 FAM107B RPL35A PIEZO2 LGALS3BP LAPTM4A UQCRB CRIP2 TMEM51 CST3 FN1 TNFAIP6 ERCC6L2 RNF135 WWP2 NME1 LUM ARHGAP17 IL6 SORT1 LOX PHLDA2 ITPR2 NRCAM ANXA5 PLAAT3 PPIG FHL1 SSPN KANK2 HLA-B PRXL2C CPXM1 ANKRD10 ENPEP LGALS1 CTXN1 TNFRSF21 LTBP1 PRMT3 GPX3 NCOA7 PDLIM5 NFIB CCN1 ATP1A2 NIBAN1 ECM1 CD81 THY1 CDC42EP3 SLC25A36 FLNA CENPF PROCR FMO1 C1R RBP5 ITPRIPL2 NOTCH3 RPL34 L3MBTL2 AP2A2 C11orf96 REEP1 TSC22D1 PDK4 ARPC5 STC2 STXBP1 TAGLN CH25H GUCY1B1 SULF1 LMOD1 TRIB2 MYL6 PARP14 PLN COL23A1 PPP1R15A STK17B KMT5A PLXDC1 RBPMS2 CSRP1 ANXA2 IGFBP7 COL4A1 PLCB4 TFPI PAPSS2 GPM6B ZNF287 CD44 CAVIN1 OSBPL1A RPS8 SBSPON GPRIN3 CCDC191 FAM20A CCN2 KLF2 LRRC17 WFDC1 HSPB8 ID3 MKNK2 SLC38A2 CASP4 DTWD1 PHLDB2 LGALSL HDLBP MYH11 NID1 RAB40B CLSTN2 TSPAN5 OSBPL9 IL2RB COPG1 PIM3 ACTB TMEM38B HSPA1A DMPK RPS27A TMOD1 CTSK RPS29 CASQ2 ANGPTL2 FRK UGCG RAI14 PAMR1 CLMN EFHD1 LURAP1L SLC45A3 DKK3 WNT5A DACT3 ARHGEF9 COL3A1 PSRC1 COXFA4L2 ATP2A2 SOCS3 LGALS3 CCDC102B PCOLCE CDS2 LAMB1 UTRN ECE1 PLOD1 CYSLTR2 RPS4X GIGYF1 RPS6KA5 P3H2 IFITM3 LAMB3 EGFL6 NDUFS3 FOSB RARB SUSD5 TRPC6 COL6A3 NET1 PPDPF APCDD1 S100A10 AMPH RSF1 ARPC1A PIP5K1B RERGL ADAMTS1 MTA1 LYSMD3 MAPRE2 ZNF827 CDH11 KCNA5 RABGAP1 CFH IFI16 MEOX2 CD36 ATG2B RGS5 PXDN MINDY2 PDLIM1 TPM2 ANP32B SEMA5A VCAM1 MEIS2 CTSC SOD3 TBC1D1 SPEG OLFML3 CENPC LOXL2 ADRA2A CALU EMP1 KCNJ8 PLPPR4 CCNL1 HIC1 BCAM ROBO1 CHRD AVEN AHNAK ENAH METTL17 PRSS12 FAM114A1 NDRG2 CCDC3 VAMP2 FTL NTRK3 ADAM10 ZNF25 IDI1 LMNA ADAMTS2 MGLL MYO10 TPM4 ZMIZ1 PPM1L CYGB TCFL5 NR2F2 TGFBI GIGYF2 DRD1 MYOCD FBXO32 FBLN2 PALLD PRPF40A PTK2 NEXN TMSB4X STK39 TES PCGF5 SPARC KIF13A FMOD ISYNA1 NIPBL COL1A2 RPS14 RPL31 SYNE2 EDIL3 ADISSP ACTG2 RBM3 SLC46A3 FRZB IER2 SCN4B EPB41L1 ETV2 GPC4 DSTN FHL5 CD151 DPYSL2 FYN IRAG1 NFASC OAF PLS3 PTMA MARCKS CXCL12 EFNB2 SPATS2 PRELP IGFBP2 DPYSL3 LAMA5 ZNF343 UNC5B BICC1 COBLL1 KCNMB1 WTIP ROCK1 EPHA3 KLHDC4 SLFN5 TINAGL1 ELN PEAK1 ANKRD29 TNC AP2S1 RPL32 DAB2 PPP2R5A EEF1A1 COL6A1 CACNA2D1 CNN1 CRIM1 PDIA3 CAP2 JUNB NGF ZFHX3 IDS LAMA3 F2RL2 IGFBP4 MEST APLNR ARHGEF12 NTRK2 ITGA3 TIMP1 CDKN1A TNS1 STOM TIPE3 COL5A1 LIAS LAMC1 HTRA1 COL6A2 CTSS LAMC3 VPS13D IFNGR1 USP19 INHBA SNRPN DCN HEG1 FGF7 MYL9 MAP3K20 RAN APOE C3orf80 RRBP1 ACP5 ELOVL2 SERPINF1 COL4A2 LAPTM4B ADGRF5 GNAS SCIN IKBIP APLP2 SLC25A4 PAG1 IRF2BPL MXRA5 EHD2 PCDHGA6 NCK2 CCL8 MEF2C EMILIN2 LIPA PDE3A ITGA8 TAGLN2 DRAM1 CHST2 LIMS2 GPRC5C COL5A3 CYP26B1 LRCH1 ACAN HSDL2 TOB2 CALM2 ITGA1 CFL1 IFIT3 VASP RPL8 EZH1 DYNLL2 RCN3 STARD4 TRAM1 REEP3 ATP2B4 GSN SERPINH1 PMEPA1 SPATS2L FRY H3-3B RPL37A PI15 THBS1 CRISPLD2 BGN SORBS1 FBN1 COXFA4 MYOM1 SLC27A1 AVPR1A ATF3 EXT1 ACTN4 MGP MYLK HES1 SYNPO2 PFN1 RASD2 LPL RPLP1 SIPA1L2 C1QTNF6 AHR DLG4 SPARCL1 OAZ2 KCNAB1 RUFY3 SELENOW RPL18 BTG2 VCAN MYO1B KCNB1 SDC2 MT1A TP53INP2 LAMA4 SH3BGRL CTSB MFGE8 AOC3 MMP14 RBM24 ARHGAP21 KCNK6 MYLIP PGBD2 COTL1 SERF2 CBX6 CLEC11A GUCY1A2 IGFBP5 CXCL9 ILF2 INKA2 CHN1 TMEM176A FZD7 LGI4 COL5A2 TPM1 MCM3 OSMR TOMM7 ZFP36L1 TMSB10 ANKRD12 DCLK1 CLSTN3 UBL4A NREP FBLIM1 ENTPD3 ATP1B2 CCL21 RHOB PBXIP1 FILIP1 SELENBP1 PNRC1 PRRX1 MSRB3 SORBS2 ANGPT2 SEPTIN11 S1PR3 PA2G4 TSPAN11 GADD45B MGST3 TUBB S100A4 CKAP4 TSPAN15 SERPINE1 CHMP4C PPP1R12B DTNA CCL19 RHOG HSP90B1 NUDT4 KIAA1671 EIF4A2 CCND1 CD276 CX3CL1 MARCKSL1 ADAMTS12 TOB1 HCFC1R1 CSRP2 NAV1 LITAF UACA NRGN NFE2L1 PGM5 ID2 CHST15 NRIP2 IFI27 ACTR2 ADAM12 CKB FOXC2 CEBPD LPP MMP16 KYNU MAP1B PAPOLG SPON2 ERAL1 CSGALNACT1 SLC7A2 ARHGAP44 SYNM SFRP2 FSTL1 JUN PGAP1 ADGRD1 IFI6 PCDH18 C1GALT1 FAM117A SEC31A RFTN1 GPC2 EGR1 COX7C SH2B3 PNISR TXNIP LHFPL6 HRC ACTG1 LDB3 CNPPD1 G6PC3 C5orf15 NTN4 ACTA2 MYC BTG1 CD24 MKI67 PDLIM7 PDGFRB FAM181B S100A11 RGMA INPP4B ISLR SLIT3 HLA-A CSPG4 DCLK3 C1S SLC12A2 LIMS1 PEX11A POSTN SSR3 SLC38A11 PPA1 PLEKHA4 ECHDC2 HSPB1 ADCY5 HSPA2 PARM1 GGT5 GREM1 SLC6A8 FAM171A1 SAMHD1 RCAN2 MYH9 PPP1R12A ACKR3 COL1A1 F2R CD63 ABCC9 LBH JUND TMT1A ZFP36 SYNE1 MPDZ PLOD2 GOLGB1 MCAM FHL2 YWHAQ VIM KLHL23 CBX7 SYTL2 ASPN CD9 MT2A FOS SCARB2 RPS18 ANXA6 HSPA1B ITIH5 MARK1 DUSP1 OLFML2B RAB31 TMEM131L PARVA

Column: thnov12p1074s6.xlsx-Supplementary_table_5_3-Unnamed_2
Caption: Supplementary table 5  Click here for additional data file
Genes (310): TAGLN WWP2 IDS SLC27A1 ZNF25 PLAAT3 KCNB1 LGI4 PEX11A FOXC2 CSRP2 BTG2 ERCC6L2 ECHDC2 NET1 TOB2 CD9 SPEG NTRK2 MYH11 DSTN APLP2 PARM1 GIGYF2 NTN4 MEIS2 CENPC INHBA CLSTN2 FRK EIF4A2 ACAN GIGYF1 CX3CL1 TOB1 RPS27A CAP2 LITAF EZH1 ATP1A2 SUSD5 DLG4 ANKRD10 ATP1B2 TMEM131L HSPA1B AMPH RBM24 BHLHE22 SORT1 CEBPD FLNA AOC3 COX7C ADRA2A SYTL2 ARHGAP44 GNAS LIAS CCN2 SLC38A11 PGM5 NDUFS3 CLMN SH3BGRL ACKR3 EGR1 PDLIM7 ETV2 ANP32B CH25H ARGLU1 WTIP TCFL5 NUDT4 RPS18 HSPA1A PRELP MYL6 RCAN2 PPP1R15A UQCRB FRY TMT1A PIP5K1B PPDPF TSC22D1 UTRN MKNK2 SYNE1 NTRK3 NDRG2 DTNA PNRC1 ZFP36L1 MT2A FAM107B UBL4A MAPRE2 MT1A ID2 RABGAP1 KIF13A L3MBTL2 ITGA3 RPL31 HTRA1 EHD2 PBXIP1 SOD3 TBC1D1 TOMM7 PPP1R12A PPM1L SYNE2 JUND RPS8 THBS1 CXCL12 SLC25A4 DRAM1 TMEM51 RPL8 RUFY3 MGST3 PTK2 MSRB3 SBSPON RPL34 ENAH MFGE8 RAB40B H3-3B LTBP1 CD36 ATF3 ATP2B4 CCN1 PLCB4 CDC42EP3 SELENBP1 CCL2 ADGRD1 OSBPL1A VEGFA SORBS2 CBX6 MEOX2 DACT3 PPP1R12B PHLDA2 IER2 PSRC1 REEP1 ZFHX3 FHL5 DYNLL2 SPARCL1 RPS6KA5 ITIH5 GPC4 CHMP4C PLK2 ECRG4 SOCS3 RHOB AHNAK FOS MAP1B BCAM PPIG NOTCH3 RGMA RPL5 NRGN LAMA3 HES1 KCNA5 OAZ2 MARK1 ISYNA1 CHRD LBH LDB3 BTG1 GPRC5C GOLGB1 LMOD1 ARHGEF9 LAMA5 INPP4B ELN MPDZ S100A4 CCNL1 CD81 MYOCD JUN CRIM1 EFHD1 SORBS1 ACTA2 COXFA4 RERGL CCL21 SLC6A8 PLEKHA4 DRD1 EDIL3 SLC25A36 ERAL1 SCIN METTL17 FDFT1 RPL37A PCGF5 SLIT3 ITGA8 HSDL2 SIPA1L2 CDS2 PAPOLG SLC46A3 CACNA2D1 CCND1 RPS14 YWHAQ CSRP1 IRF2BPL ROCK1 USP19 FBXO32 PDLIM5 NFASC ADAMTS1 PLS3 RPS29 CDKN1A NRIP2 RSF1 ZNF827 PDK4 NFE2L1 VPS13D RPLP1 TXNIP STXBP1 CAVIN1 ACTB IL6 CASQ2 ARPC1A PTMA ARHGAP17 MYOM1 PDE3A AP2A2 EEF1A1 SULF1 NIBAN1 ID3 HSPB1 IDI1 NEXN ZFP36 SNRPN SLC45A3 CBX7 ZNF518A FRZB MEF2C TMEM38B AKAP1 TPM1 CKB HSPB8 GADD45B SLC7A2 LIMS2 SCN4B LPP ADCY5 ATP2A2 KMT5A IGFBP5 CRIP2 MGLL TMOD1 HRC FZD7 TNS1 CNNM2 KANK2 CNN1 MYC MYLIP MCM3 KCNAB1 NFIB SYNM PPP2R5A KLF2 IGFBP7 FHL1 ACTG2 TPM2 GSN DPYSL3 RPL18 CD151

Column: thnov12p1074s6.xlsx-Supplementary_table_5_3-Unnamed_3
Caption: Supplementary table 5  Click here for additional data file
Genes (312): DRD1 ERAL1 TCFL5 APLP2 GOLGB1 MFGE8 TMEM131L TBC1D1 YWHAQ PAPOLG PPDPF MYC SLC7A2 BTG2 PDE3A PLK2 EGR1 TMEM51 VEGFA FDFT1 MSRB3 SORBS2 TNS1 RPL31 CSRP2 ADAMTS1 ITGA8 SOCS3 SBSPON NTN4 FRY SUSD5 FOS RGMA ANKRD10 ADRA2A PGM5 ITGA3 JUND CNNM2 SH3BGRL NDUFS3 FHL5 RUFY3 NIBAN1 PBXIP1 RABGAP1 CRIM1 TOB2 NET1 ACKR3 GPRC5C MT1A SELENBP1 SYTL2 RPS27A GPC4 ATP1A2 ERCC6L2 LAMA3 MYOM1 PPIG SLC25A36 WTIP MKNK2 FRK SPARCL1 SYNM DYNLL2 PARM1 IDS ADCY5 EHD2 MAP1B RCAN2 LGI4 PDLIM5 TAGLN CCNL1 ID2 INPP4B CD36 CASQ2 KCNAB1 TXNIP EDIL3 DACT3 PPP1R12B VPS13D CNN1 PNRC1 NTNG1 S100A4 ADGRD1 NTRK3 ACTB UQCRB DTNA INHBA PDK4 SLIT3 PPP1R15A ARPC1A ENAH FLNA MYOCD MAPRE2 GIGYF2 PLAAT3 RAB40B LIAS SLC27A1 MARK1 SYNE2 HSPA1B LDB3 KCNB1 DRAM1 HSPB8 PDLIM7 CRIP2 REEP1 CKB RPL8 IGFBP7 ARHGEF9 EZH1 SIPA1L2 IER2 BHLHE22 TPM1 CCND1 KLF2 CX3CL1 RPS18 FZD7 ETV2 CH25H CDC42EP3 JUN FAM107B ISYNA1 METTL17 NUDT4 NFIB ANP32B MYLIP RPL18 CLSTN2 MT2A CHRD THBS1 NFASC PTMA LMOD1 CD81 CAVIN1 MEF2C L3MBTL2 CACNA2D1 CD151 RPL34 AP2A2 FOXC2 CHMP4C IGFBP5 ATF3 PHLDA2 COX7C GSN DPYSL3 TMEM38B ACTA2 CCN2 LPP LAMA5 PRELP LITAF ZFHX3 AHNAK RPL37A ARHGAP17 RSF1 RERGL KMT5A H3-3B FBXO32 IL6 UTRN LIMS2 RPS6KA5 CDKN1A TPM2 BTG1 MEOX2 CCN1 MCM3 PPP2R5A CEBPD GNAS SLC25A4 WWP2 NOTCH3 OAZ2 NRGN PCGF5 NFE2L1 ATP2B4 CXCL12 KDM5B MEIS2 PLS3 GIGYF1 ECHDC2 ZFP36L1 RPLP1 KIF13A RBM24 PLCB4 ZNF518A ACAN ARHGAP44 RPL5 ATP2A2 CD9 PPP1R12A PEX11A KANK2 HSDL2 CBX6 OSBPL1A NTRK2 MYH11 PTK2 ATP1B2 MPDZ RPS14 SNRPN RPS29 TMT1A NRIP2 ARGLU1 CCL2 MGST3 RPS8 AKAP1 GADD45B HSPB1 NDRG2 MGLL AOC3 CCL21 RHOB ACTG2 SLC6A8 SOD3 TOB1 LBH FHL1 ELN MYL6 AMPH SPEG SLC38A11 SORT1 IRF2BPL ZFP36 TOMM7 PPM1L ROCK1 PLEKHA4 ZNF827 TSC22D1 EIF4A2 USP19 BCAM IDI1 ITIH5 EEF1A1 FRZB ID3 DSTN ECRG4 CSRP1 EFHD1 TMOD1 CBX7 CLMN CDS2 PIP5K1B SLC46A3 CENPC DLG4 SLC45A3 SCIN SORBS1 LTBP1 COXFA4 SYNE1 HTRA1 SCN4B STXBP1 NEXN PSRC1 HES1 SULF1 CAP2 HRC HSPA1A ZNF25 KCNA5 UBL4A

Column: thnov12p1074s6.xlsx-Supplementary_table_5_5-Unnamed_2; thnov12p1074s6.xlsx-Supplementary_table_5_5-Unnamed_3
Caption: Supplementary table 5  Click here for additional data file
Genes (52): ANXA6 ADISSP PFN1 COL6A2 UNC5B TRIB2 VCAN SDC2 CENPF EFNB2 ITGA1 IFI27 LAMC3 KCNK6 AP2S1 VASP LGALS1 ANXA2 HSPA2 HDLBP WFDC1 ILF2 NME1 PDLIM1 CFL1 DKK3 STC2 GNB1 RRBP1 COTL1 LIMS1 LMNA EPB41L1 MKI67 SSR3 HSPA5 CSPG4 SFRP2 FN1 TUBB GPX3 IFI6 TGFBI FBLN2 OLFML3 TPM4 STARD4 C1QTNF6 BRCA1 TMSB4X ACTN4 ZMIZ1

Column: thnov12p1074s6.xlsx-Supplementary_table_5_7-Unnamed_2; thnov12p1074s6.xlsx-Supplementary_table_5_7-Unnamed_3
Caption: Supplementary table 5  Click here for additional data file
Genes (208): CTSS APCDD1 REEP3 CTSB CASP4 NCK2 BGN FSTL1 SEC31A RARB ADAM12 CYSLTR2 EGFLAM COL4A2 CALU IFNGR1 GUCY1B1 FYN CRISPLD2 TES C1R P3H2 RGS5 SEMA5A FMO1 HSP90B1 S100A10 CD276 PLOD1 TRPC6 RAB31 PIM3 EGFL6 HEG1 TAGLN2 PGAP1 RBM3 FMOD PDGFRB ZNF287 CYGB NIPBL MYO10 LUM NR2F2 EMP1 PCOLCE DCLK1 G6PC3 MMP16 PRPF40A AVEN IGFBP2 PAG1 NREP NAV1 ARPC5 LAMC1 CCL8 EXT1 PROCR SCARB2 CFH NRCAM POSTN WNT5A FHL2 DCN SERPINH1 UGCG SH2B3 TRAM1 PRSS12 ARHGAP21 PAMR1 TMEM176A SPARC CD63 TNFAIP6 ADAMTS2 ADGRF5 VCAM1 LOXL2 STOM COL5A3 KYNU NCOA7 SPON2 RAN TSPAN11 AVPR1A CST3 CLEC11A MYH9 AHR PMEPA1 PAPSS2 MYO1B PEAK1 PCDH18 SERPINE1 HIC1 COL6A1 ANXA5 FBLIM1 CYP26B1 MMP14 CNPPD1 IGFBP4 STK39 CDH11 GGT5 APOE RASD2 UACA COL1A1 LIPA ROBO1 TSPAN15 EPHA3 TNFRSF21 COL5A1 ACTG1 ADAM10 C1GALT1 SLFN5 PRSS23 HLA-A PDIA3 LGALS3 IKBIP LAPTM4A GPM6B PRMT3 CTSK DPYSL2 PARVA F2R PRRX1 PIEZO2 COL6A3 CTSC LPL CD24 FTL COL1A2 SLC38A2 STK17B CHST15 RBP5 PPA1 CHN1 ABCC9 NID1 CHST2 IFI16 LAMA4 OLFML2B MARCKSL1 TNC KCNJ8 COL4A1 CCL19 IL2RB PXDN PLXDC1 COL5A2 PARP14 SAMHD1 COL3A1 ADAMTS12 SERPINF1 RHOG MARCKS TSPAN5 COPG1 LAMB3 ATG2B SEPTIN11 MXRA5 PLOD2 BICC1 APLNR OR2I1 ECE1 CD44 MAGED1 GPC2 CSGALNACT1 VIM FBN1 ECM1 ACTR2 ELOVL2 REM1 DCLK3 ENPEP LGALS3BP GUCY1A2 RNF135 SLC12A2 ARHGEF12 COL23A1 CPXM1 OSMR ITPR2 LAPTM4B EMILIN2
